Paper: PMC3220550
Gene lists read by software from the paper's tables and supplementary files (Rummagene). Names were converted to human gene symbols, whatever the organism studied; row order is not kept.

Column: supp_M111.266239_jbc.M111.266239-5.xls-Sheet1-Supplemental_Table_S4
Caption: Supplemental Data
Genes (35): ESRRA, SMC1B, FOS, FOXA3, TF, JUN, ESR1, RELA, REST, NR3C1, NR2C2, TFAP2A, YY1, MYC, ZNF263, GTF2B, CEBPB, SP1, E2F1, RAD21, FOXA1, CTCF, TAF2, FOXA2, HNF4A, POLR2A, HSF1, CREB1, MAX, ELF1, STAT1, RUNX1, NFE2, TCF4, JUND

Column: supp_M111.266239_jbc.M111.266239-3.xls-Sheet1-Unnamed_1
Caption: Supplemental Data
Genes (104): NR4A1, TNFSF12, CAMKV, CRP, FRMD7, INHBA, ACSBG1, BRS3, TMPRSS4, INHBE, PLSCR4, DUSP7, NPR1, EXTL2, LCN1, FSIP2, IMPG2, SCEL, LIPC, SPRY4, EREG, FDCSP, RIMBP2, NTF3, GNAL, DAO, APOA1, AMH, MYL1, FANK1, ANGPTL5, SYCN, OR4D5, BMP4, RBP7, MED18, IL20, ADAMTS15, OR2S2, HPR, UPK3A, GATA3, DEFB108B, COL1A2, CRYBA1, SLC25A30, SRC, PCDHAC1, KCNE4, SEMA3G, IL2RB, GUCA2A, ARX, IL1A, FAM50B, SLC40A1, OR2T6, PANX3, TAC4, GALNT17, KLHL10, UPK1A, MYF6, MTNR1B, BMPR1B, CHRNB3, CD79B, IL17A, TSNAXIP1, OR1Q1, HSD17B14, TMEM100, LOXL1, MB, BMP7, POU3F3, SLC1A2, SLC47A2, MGAT5, ADARB2, SSX5, REEP1, MEPE, SLC35F4, CTHRC1, OR2T33, BDKRB1, AQP6, ING1, MAP1A, EPHB1, IL4, CD207, PTPRD, CD5L, BMP6, PAGE4, CABP2, KCNN3, PSMA8, ITGBL1, OSM, NPAS1, CACNG2

Column: supp_M111.266239_jbc.M111.266239-3.xls-Sheet1-Unnamed_2
Caption: Supplemental Data
Genes (611): CACNA1I, SCNN1A, GRIN2A, KRT16, DEFB1, RASGRP1, PRL, NFRKB, FCN2, ITGAM, RHOJ, DEFB103A, ERG, MYB, CRX, ZFYVE9, PROZ, FGF8, ERRFI1, HRAS, ME1, GNAS, SEMA3B, SOCS1, MMP3, CABP4, DSG3, MYOCD, LCT, FCAMR, EGF, NPR1, NGFR, HPR, ASMT, MAOA, CASP6, ATOH1, ENO2, HBA2, OR2AG1, PTGS2, TUBB4B, HBEGF, POLR2D, CCL2, RIT2, LMX1B, ASPN, FGFR2, CA3, IGF1R, EGFLAM, CD9, TUBB, CSE1L, TIE1, SCN2A, VPS13C, BCCIP, MYCN, LEP, HP, CHRNB3, MMP9, RAB3A, KCNA2, ALB, ENDOD1, LALBA, ACKR3, CD86, KLRB1, PLXNB3, SMARCA4, OR1D2, RIMS2, MAPK8IP1, IFNL3, NYX, MYL2, COL4A1, DPT, HBA1, IGSF1, CCN2, PDGFRL, TGFB3, IL23A, CD37, CRP, TNFSF11, RASD1, POR, KCNA7, LEFTY2, ATP2B1, MAGEC2, PDCD1, MECOM, KCNQ5, STS, PRKCQ, BDKRB2, SOS1, CHRM5, MMP2, DLG4, RSPO2, IL7R, FST, FOXF2, OR3A1, VANGL2, IL17C, CDH1, NTRK1, HLA-C, IL20RA, DISC1, MET, OR4Q3, PRNP, GRM4, CXCL2, OR5AC2, ESR2, DOCK1, CHRNB2, JAM3, PGR, FOXA1, GFAP, VWF, ZKSCAN7, IL22RA1, NFKB1, HAS2, TBX2, TNFSF10, EPB41L1, GRIK1, CACNA1G, AMOT, IL22, TNFRSF4, TAC1, CUBN, RPE65, F11, CASP1, SCN2B, MMP16, PTPN2, PLAU, NR0B1, RASGRF1, IFNG, KRT20, OR51E1, CRYGC, LCK, ITGAL, OR10T2, FOLH1, KCNA5, GNG2, BCR, ELN, GFRA1, IL18, CACNA1C, TRPC7, ALK, OR10A4, ENPP3, INHBE, MTSS1, TFAP2A, CD79A, LCN2, MDM2, EFNB3, CKMT1B, ADAM2, ITK, NOX5, EGFR, CCDC80, MEP1A, DIO3, PTS, NIPA1, ACHE, KCNH2, CX3CL1, SEMA3A, PPFIA2, VAMP2, PPARGC1B, EMX2, GRIA4, HNF4A, ORC1, HMOX1, SMARCB1, SERPINF2, DNAI1, NPR3, MEPE, NR3C1, HBG1, SPP1, SHH, TNFRSF11B, CTF1, F10, IL2, CAVIN2, CRYAB, ITGA8, RBP4, CD2, PON1, ABO, GATM, STATH, ESR1, EDN1, SMARCC1, INS, KIF5A, TACR1, CACNA1B, LYZ, LIPI, GRIA2, PRKD1, CD48, MGLL, SMAD9, FGF4, APOH, CSF3, TGFBI, SLPI, LIF, THSD4, DRD1, HAMP, IL15, BUB1, CCL21, CXCR2, PELP1, PMP22, AKR1B10, FASLG, NGF, ID3, CUL3, GDF15, FCER1A, IVL, ERBB2, PRCP, NR3C2, CASK, MCM7, HGF, RAPGEF3, VIM, EGR1, BAX, CD40LG, FLT1, DGKA, FGF2, CXCL14, POU5F1, FGF18, CGA, LPL, GDNF, MOBP, PRKCE, RCBTB2, SMOC2, NR1D2, APCS, THBD, MPO, SRC, IGF1, KCNJ10, WNT1, GPT, CLDN11, FBLN1, EPHA2, GRM3, GUCY2C, CD3D, SYNGAP1, CAMK2D, ACE, B4GALNT1, CD5L, GLYAT, NANOS2, CCND1, YWHAQ, INSL4, PLA2G7, GRIA1, CAMK2A, CD247, TSPO, MUC15, B3GAT1, RELN, MYBL2, CKM, NPM1, GAST, FGF20, TNFRSF13B, CASP10, SCNN1G, FCGR2A, PRKACG, MYL3, ITM2B, DRD5, SPRY1, HCK, SERPINA1, ARR3, DLG2, TNNT2, IL7, ERBB3, MAGEA3, LAMC2, MMP28, NFATC1, BAMBI, MAPK8, SNIP1, FHL2, GJA1, STAT3, GATA6, ETS1, GATA5, CCL11, CXCR4, SELE, GRIA3, POLR2L, TLR3, TBR1, SEC61A1, SMAD4, CKMT2, TNFRSF11A, GBP7, POLR2I, IL1A, EPX, OPRD1, SLAMF6, MAG, STAT1, CD69, LOX, CFTR, LBP, CCN1, LUM, CNTN1, KCNA1, PTPRF, ZNF83, OR1A2, PRKAR2B, MYL4, DPP4, ACE2, MPDZ, ABCE1, CXCL11, PRKG1, LACRT, IL22RA2, TUBA1A, RPS6KA1, OR1G1, PDGFB, DLX5, LGI1, CRH, NOX1, AKAP3, CASP8, NODAL, TYRO3, EDNRB, TNFRSF8, CD5, CCR5, SYNGR2, GNAL, ZP2, OR2H2, INHBA, POU4F1, HTR5A, CCL22, GCG, OR1A1, HDAC5, FOXA2, APOA1, OR10A5, PDGFRB, NKX2-2, CXCL9, ACTA1, KCNA3, PATJ, TNF, SFN, HSD3B1, MOG, MAP2, MRC1, SOX4, SEMA3C, AANAT, CHRNA1, SOCS3, KCNB1, CCL26, MAPK3, CD1D, PPP1R3C, CD22, SDC1, NELFCD, SEMA3F, KLK1, RAPGEF4, DOK2, PRKACA, CD7, NPPA, PTGDR2, PPP2R2B, ATP2B3, MBP, VHL, INPP5D, APOB, LIPC, HMMR, AGXT, FGF23, PLP1, CACNA1F, TIAM1, TGFA, MMP1, SLC6A2, CCL17, FAS, GNGT1, RELB, GJA8, RIMS1, GRID2, FOXO1, IL4, NR2E3, ICOS, CD19, CDH11, KLK3, TTR, MYOG, TTPA, ABCG2, ORM1, ATP2B2, CACNA1H, GFI1B, CACNB2, PTH, HAND2, RGS4, ADCY2, MIF, GBE1, CACNA2D2, TGFB2, ING1, CSRP3, DLK1, TNFSF15, S100A7, CACNA2D1, S100A8, ACTG2, CKS1B, FABP6, IL1RAPL1, KNG1, KCNS1, LGALS4, CYP2E1, TSN, CD28, TACR3, NFATC2, CACNA1D, CSF2, SERPINB9, NR1D1, FGF1, IL17A, CXCL8, MAGEB1, BOC, PMF1, PTPRS, ALDOB, COL1A2, P4HA2, NR0B2, CXCL12, NPTX1, FN1, AFDN, ACAN, NES, PRG2, AHSG, GRIN2B, IL2RA, SPINT1, EPO, MYF5, OR1J4, JAK2, AKAP4, PRKACB, PLEKHG5, ZBTB16, CD68, DNTT, ANXA1, RUNX2, NR5A2, IL17B, EGR2, IL12A, NXF2, CRIPTO, RAB3C, PDE6G, CCND2, CRMP1, CCL4, CD8A, ABCB1, ALCAM, BARX1, SLC25A21, TRPV1, IL26, ADRB3, KPNA3, APOD, CBX5, AMH, TNFSF12, MYOD1, FLG, EMD, CACNB3, TF, TP53, PLA2G1B, IFNA5, LRP2, GBGT1, ADRB2, THBS2, SMAD3, LTF, CHRM1, DDR2, CGB5, SERPINE1, TCF4, SMARCC2, NOX3, RET, GATA4, PLPP2, SLC22A8

Column: supp_M111.266239_jbc.M111.266239-3.xls-Sheet1-Unnamed_3
Caption: Supplemental Data
Genes (678): EYA2, ELSPBP1, NKX2-2, SCGB3A1, PZP, PRKCA, ID3, SPRY1, CAVIN2, GLI1, TTN, CD5, KCND2, SFN, S100A7, DEFB104A, GRM3, MET, GRM6, CXCR4, DEFA3, SOX9, MMP13, CLMN, TUBA1A, RSPO2, CACNA2D1, FGD1, SPOCK1, PROC, EMD, NFKB1, ENDOD1, TBR1, HYAL1, CCN2, CDC42, ALB, LEFTY1, SERPINH1, GRB7, CHRM1, MUSK, CSK, COL5A1, TNFSF12, ABCC8, BMP2, EFNA5, PRKACG, PRICKLE1, NOS1, IFI6, CD86, CFTR, DUSP1, GATA6, CTNNB1, FZD6, HSD17B4, GAPDHS, IL2RA, CD99, CACNB2, KRT19, SERPINE1, SMARCC2, FFAR1, FASLG, GALC, PDGFRB, AMPH, RAG2, CLTCL1, ERBB2, CGA, SERPINB3, WNT7A, MTSS1, SST, LTA, KRT16, CRKL, DGKI, LAMB3, LTF, CDX1, MMP3, ANXA1, GFI1B, TRIO, RHO, EDNRB, PRKG1, GATA3, RPLP0, KCNE2, CAV2, GRIN2B, KLK3, CYP17A1, AQP12A, TOM1L1, DKK1, DDX5, LAMA5, INS, MRC1, CASQ2, PRL, VIM, LCN2, HTR2A, BUD23, TRADD, SDCBP2, FGFR2, MDM2, SHH, C5AR1, LRP2, SCNN1A, CD4, TACR3, MASP1, LYZ, IFNG, GLYAT, CDH1, TXNIP, KCNJ1, DEFA4, REEP1, PTPRZ1, ACE, HCK, AKR1B10, CXCR2, SPOCK2, PPARG, PVALB, SCN5A, FN1, EPO, MYOG, LCN8, HAO1, DNTT, EGR2, PNLIPRP1, PAQR8, HDAC5, GIPC3, CCL2, MMP9, AGT, FGF2, IL22RA1, ITGA9, FUT4, MYOC, AGTR1, NR1D1, LPA, GSTM5, FOXA2, SRC, COL1A1, LOX, GAD2, KRT20, DLK1, RGS4, NPPA, FOXG1, ANGPTL7, PRKACB, SPDEF, ADAMTS7, ADCY2, DRD5, MAPK8IP1, RBP3, CRYAA, ACSM3, GRM1, SMAD1, CHAT, CHRDL1, SMOC2, F13B, ALPI, ERG, KCNJ10, INHBA, HSD17B8, GRIA1, IHH, RASGRF1, OR10T2, CBX1, HLA-C, PPM1G, CHRNB3, DIO3, OR51E1, CD1A, ZP2, CNGB1, PTCH1, APOA5, KCNQ5, BAG4, TACR2, CD79A, B4GALT6, ADGRG4, MAGEC2, GUCY2C, FSHB, GRK2, ABCD1, EDAR, CNTN1, OR5AC2, HPGD, F2RL1, MUC2, LMX1B, NR3C2, SCN8A, GREM1, HAND2, VAV1, CACNA1D, ETS1, KRT12, LIPC, INHBE, SMARCA4, LEFTY2, GRIK5, IL3RA, FGF16, HEPH, CRP, OXTR, NR0B2, CACNA1F, FBLN1, TMPRSS15, HTR5A, CTSG, TH, NR5A2, PAX7, RAPGEF3, GFAP, CD177, KCNJ16, MAGEA3, DACT1, MPDZ, MCF2L, RASD1, SH3GL2, CHRNA1, GSTZ1, GNG12, IGF1R, NTF3, COL4A1, SDC1, CASP6, IGF1, SYP, CR2, REG3G, RAG1, SDK2, GAST, CCL19, CTF1, PROZ, RAB3C, CD22, TNNC2, GRIP1, EFNB2, CKM, RAD51, ACAN, CDKN2A, HCN4, EGFR, NODAL, RUNX2, FGF11, GNRH1, TGM2, FHL2, KCNJ8, GRIA2, NEUROG2, NXT1, NR0B1, MIF, HOMER1, ALAS2, CRB3, ADRB2, TNNI2, SH2D1B, RELN, SCN2B, TRPC1, GNB5, LCORL, NMRK2, MAOA, WNT4, DPT, AKAP3, GRP, BOC, SCNN1G, TNFSF11, HGF, PDZK1IP1, DMRT1, HBG1, SREBF1, SYN2, NETO1, NFRKB, SV2A, OR10A4, CXCL10, PIK3C2A, SNAP25, DAAM1, CXCL12, TCF4, MAGEC1, PDE10A, STS, ACR, TUBB, DDC, SMAD3, LMNB1, IFNL1, KPNA3, FTL, TGFB2, ALX4, DISC1, CACNA1G, BLK, SMAD4, RHOJ, IL17F, LAMC2, MAOB, GRIA4, SFRP4, SERPINA7, MAP1B, SLC2A1, TFAP2A, F9, MPO, ELOVL2, TNFSF15, AQP4, FST, SPR, NPR1, MYCN, KCNA3, CUBN, WNT5B, IL17RD, FBLN2, PTPRR, TRAF4, USP6, SNCA, MAPK10, CCN1, CSF2, CCL4, HNF4A, GNAL, VAMP2, NOS3, IL22, NKX2-3, ITGAL, KRT2, MAGEB1, UGT2A1, PAH, GJA1, KCNJ6, IL17B, PRKAR1B, CYP1A1, CXCL9, RARA, FGF10, KRT72, PRKAR2B, CIITA, EGFLAM, SLC17A6, GNG2, CRX, EDN1, TBX2, WNT1, IL7, PMF1, CACNA1H, BMP6, THBD, REN, NPHS1, OR1J4, SLPI, HSD3B1, SRL, SP4, UNC13A, CDC5L, BARD1, FGG, TNNC1, WNT10B, PAX2, TNC, DAAM2, PDX1, PRKG2, DOCK1, TP53, FGF4, F2R, NEUROD1, STAT3, CX3CL1, ADCY7, EGLN3, DLG2, KCNJ13, DCC, ST8SIA2, DLG4, IL11, APOD, ELMO1, HAMP, CACNG2, ACHE, IL17A, OR2H2, RAC2, ALDH2, STRA8, DPPA3, RCC1, TFF3, MBP, PTPN2, APC, GNG3, CHRND, APOH, RAD51B, STAT1, FGB, CD9, F11, FGA, CD7, GPR50, TFF1, ID4, CCL21, FGF23, CASP8, SAXO6, TNFRSF11B, CASK, PDHA2, CRB1, YWHAG, SOD2, MAPK8, EGF, PDE6G, PRKCZ, AQP2, MAG, CSRP3, PRMT5, TAS2R8, LAMA3, LHX1, ALDOB, FGF1, LIM2, ITGAM, BCR, FPGS, CD72, CCND1, NGF, GDNF, ELN, SCNN1B, ERMAP, HTR2C, IL1A, AFP, MMP7, INPP5D, NMS, GNAS, SLC7A10, NR2F2, CD2AP, ING1, CAMK2D, HBEGF, KCNJ2, CD8A, TNF, LNX1, RAB3IL1, UPK3A, SERPINA5, VCAM1, PRKCE, CCL7, OCLN, TACR1, FABP6, SIX1, MYOCD, VANGL1, TRIM17, ITGAX, FOXN1, TNP2, GATA4, GUCY1A2, CABP4, OR1G1, DVL2, CYP3A43, CD2, CAMK2B, ABCC9, GRIK1, IL12A, IL4, VANGL2, NFATC1, FGF8, MUC7, DAO, ANGPT1, ARHGEF12, PLCG1, S100A1, PAGE4, PLP1, UBC, SIX4, DEFA1B, CXCL8, ACKR3, RPH3AL, NFKBIA, CD1C, GNGT1, PKP2, FOXO1, TNR, PLG, CIDEA, FZD5, KNG1, AIRE, GRIN2A, EWSR1, ADGRB1, DLL1, CCR1, CHRM2, PTH, MAP3K8, GJB3, ESR1, XCL1, PLXNB3, APOB, CACNA1C, CAMK2A, MYEF2, ADCY6, FOS, ADH7, DHRS9, DUSP4, TTR, FGF12, LGI1, CCR5, AANAT, SETD7, CREBBP, SRD5A2, MMP1, OR4Q3, ADAM12, PLLP, NELFCD, MOG, NKX2-5, HSD11B2, CALB1, TGFA, KLHL5, APOA1, FAS, TGFB3, BCCIP, TFF2, LDLR, IL1RN, FZD4, RASGRP1, XRCC3, VWF, FMN1, STX1A, MAP4K1, LCK, IL2, BDNF, SSX1, NCOR1, UGT2B17, KCNA7, RBL2, PTGS2, MCAM, BMP7, CACNB4, SERPINA10, CACNA1B, FGFR4, PATJ, BMP4, TNFRSF13B, TPH1, PLA2R1, L1CAM, MYOD1, FLNA, NPM1, MAPK3, DRD1, PHYH, KCNA2, SLC26A1

Column: supp_M111.266239_jbc.M111.266239-3.xls-Sheet1-Unnamed_4
Caption: Supplemental Data
Genes (436): AASDH, SOCS1, OTP, GNGT1, PER1, FGF23, FOXN1, OR2S2, GUCY2C, ACAN, GRIN2A, TUBB, PLXNB3, GATA4, TUBA1A, ESD, NTS, WNT10B, IREB2, PRKACG, STX1A, TMEM100, OR4D5, DRD1, AMH, HSD11B2, COL1A2, PIK3C2A, CD48, VCAM1, KCNN3, ABO, GBGT1, SLC17A7, GABRP, LCK, PRKACB, GNRH1, MAPK10, TNP1, APOB, BDNF, ITK, STATH, CD22, ALDH2, GATA6, LCN2, PDGFRL, S100A7, CCN2, PTH, THBS2, AFDN, RAB3IP, SCN5A, MUC15, CDH1, MTNR1B, BCCIP, CD2, UPK1A, MMP1, RELN, OR5AC2, SCNN1G, CD247, CCN1, FHL2, HBEGF, FANK1, RASD1, GPR176, CHRDL1, MAGEB1, MGAT5, KRT20, SLC6A11, ACSM3, CRYBA1, NPR1, OR2AG1, OR2T6, CHRM1, TAT, SPATA7, MASP1, PCDHAC1, EGR2, GPR119, DMRT1, BOC, ADH7, DIO3, IGF1, FASLG, CAV2, SLPI, PDGFRB, PTPRZ1, SEC61A1, CSRP3, UNC13A, ERBB2, CHRNB3, NGF, SLC6A2, IGF1R, INHBA, CTHRC1, RASGRP1, DLG3, EREG, RGS4, BRS3, NOS3, TCF7L1, POU4F1, B4GALNT1, CD28, LCN8, OR1Q1, SRC, CD207, BMP5, BUD23, CD9, GNAI2, BMP7, TNFSF12, CRB1, PLSCR4, CXCL8, DLL1, PRKCA, CLCA4, GUCA2A, CLRN1, RUNX2, SRD5A2, SHH, EPHB1, PPP2R2B, ABCD1, GBP7, GFAP, CACNA2D1, PLLP, FFAR1, LCN1, GRHPR, EGR1, IL1A, FUT4, RAB3A, ARTN, GRM3, TNP2, CD2AP, MAGEC2, SMAD4, CTAG2, CACNA1G, KCNA5, CXCL12, CACNA1F, CD7, GRB7, SEMA3C, PHLDA2, AKR1B10, MB, EGF, ID3, TAC4, LMX1B, PROZ, CAMK2A, PLXNB1, SPRY1, ITGAM, KCNE2, KCNA3, CCL21, ENDOD1, APOD, CKM, ALB, CHRNA1, EIF4G1, HTR5A, MEP1A, SERPINA10, DVL2, KPNA3, DLG4, LCORL, CCL19, RAB3C, HGF, STAT1, ITGAL, MUC6, MYOD1, EGFR, ELMOD1, RAD51B, CD4, CD79B, TNF, BDKRB1, OR2T33, GLYAT, VWF, FRAS1, IL17RD, HSD17B14, SPRY4, TACR1, IL4, GAST, ALAS2, FOXA2, KCNJ2, ELMO1, KRT16, NOX1, F11, MAGEA3, KCNJ1, KCNE4, CBX1, CD5L, ELN, FOXO1, EYA2, ACHE, FOS, GRIA2, ST3GAL4, SLAMF6, EPB41L1, POU3F3, LIPC, GATA3, RGS16, SMARCA4, PRL, BEX1, CASP8, TTR, DLK1, MUC7, P2RX2, CHRND, IMPG2, DUSP1, PRKG2, ADARB2, GRIN2B, AGXT, MMP28, HCK, CAMKV, SDCBP2, AKAP4, SERPINA4, CCND1, FFAR2, DDR2, WNT5B, FFAR3, HEPH, AKAP3, GSK3B, NKD1, SPAG1, GRM4, GNG2, PRKG1, PRMT5, MYOG, NPM1, NR4A1, SLC6A1, SPTB, CYP1A1, GNAL, OCLN, MAPK3, ING1, MYF6, DEFB104A, MED18, NTF3, CLCA2, FZD6, LHX1, CDC5L, TMPRSS4, PRKCE, CD79A, BMPR1B, NPPA, FGF4, LAMB3, MEPE, CRP, PANX3, ADAMTS15, PRNP, FGFR2, BCR, GALNT16, H3C12, NPAS1, OR1G1, TNFSF15, RIMBP2, DUSP2, OR51E1, DUSP7, SCEL, WNT1, AQP6, KNG1, MAPK8, KCNJ16, GJA1, ELSPBP1, RIMS2, IL20, CSK, DISC1, MGAM, IRAK2, MMP3, CD8A, NFKBIA, VANGL2, OR10T2, RBP4, PAX7, ACKR3, INS, CREBBP, SLC1A2, APOH, PAGE4, FAM50B, CAVIN2, MIF, MAGEC1, SSX5, SERPINF2, SYP, ADAM2, NELFCD, FBLN1, IL22, SLC6A13, HSD17B10, GRIA1, AIRE, RASGRF1, ATP2B3, IL17B, KCNQ5, CRX, KLK3, CACNA1B, CD72, SCNN1A, GRIK1, GNAS, CTF1, CACNG2, KCNA2, RET, FGF16, INHBE, MYOCD, IL17A, NEUROD1, SLC18A2, SCN2B, APOA1, VAV1, IL33, KRT72, DOCK1, LOXL1, FSIP2, DAAM1, ARHGEF12, MAP1A, DAO, RAB27B, CABP2, GALNT17, FGF1, CASP6, CACNA1H, FAS, ESR1, MUC2, GDNF, GALC, HPR, EIF4A1, ANGPTL5, SLC40A1, AQP12A, EXTL2, NR2E3, ACSBG1, HAS3, ADRB2, DDC, EDN1, OR10A4, IFNG, PZP, KCNA1, ITGBL1, IL17F, KCNJ6, UPK3A, CFTR, ETS1, CD69, ALDH3A1, PTPN2, EMD, PHYH, TH

Column: supp_M111.266239_jbc.M111.266239-3.xls-Sheet1-Unnamed_5
Caption: Supplemental Data
Genes (129): CTHRC1, UPK1A, IL20, ACSBG1, AMH, CAMKV, LIPI, GLYAT, CD22, CD5L, OR1Q1, TCF7L1, AKAP3, CD207, GJA1, GALNT17, REEP1, GUCA2A, SEMA3C, HSD11B2, FFAR2, EXTL2, NR4A1, OR5AC2, FAM50B, SPATA7, CAVIN2, EPHB1, ADARB2, ACKR3, PLSCR4, DUSP7, OR2T33, FSIP2, TTR, CTF1, ARX, CLDN11, MYOCD, HPR, ANGPTL5, MGAT5, PAGE4, SSX5, ALB, MEPE, GAST, POU3F3, NTF3, FANK1, SLC25A30, IMPG2, SMOC2, TMEM100, KCNN3, H3C12, LCN8, GPR176, NPR1, AASDH, PTCRA, ADAMTS15, LIPC, PANX3, STATH, INHBE, CRX, SLC40A1, GRIK1, MED18, FFAR3, PCDHAC1, CHRNB3, WNT10B, HOXC10, IRAK2, RIMS2, RAB3A, NPAS1, FDCSP, MYF6, AQP6, MTNR1B, IL1A, SRD5A2, PLXNB1, TMPRSS4, LCN1, OR2S2, GATA3, LOXL1, SPAG1, BDKRB1, OR4D5, FGF4, CD2, RIMBP2, F11, MAP1A, CABP2, RGS16, DLL1, PROZ, APOA1, TNFSF12, ELMO1, ITGBL1, A4GNT, HSD17B14, GBGT1, SPRY4, CLEC5A, SOX8, SLC1A2, KCNE4, BRS3, TAC4, KPNA3, DAO, CACNG2, IL33, GNAL, SH2D1B, ELMOD1, UNC13A, OTP, ZP2, MB, SCEL

Column: supp_M111.266239_jbc.M111.266239-3.xls-Sheet1-Unnamed_6
Caption: Supplemental Data
Genes (21): FSIP2, FAM50B, RIMBP2, ADARB2, CD5L, FFAR3, FDCSP, BRS3, PANX3, IMPG2, LCN1, ANGPTL5, TMEM100, SSX5, SPATA7, ELMOD1, POU3F3, ITGBL1, FANK1, NPAS1, HSD17B14
